Paper: PMC10559779
Source: Rummagene, which extracts columns of genes from supplementary tables. Genes are given as human symbols even where the study used another organism, and not in the table's order.

Column: mmc2.xlsx-Sheet1-GSE9750_Normal_vs_Squamous
Caption: Multimedia component 2
Genes (65): AGR2, ANP32A, APC, APIP, ARPC2, AURKA, C11orf24, C1orf50, CDC6, CLU, CMKLR2, CREBBP, CSTF1, CYP3A7, EDA, ETAA1, FBXO17, FGB, FGFR2, GNL1, GRK2, IGL, IVL, JRKL, KCNMB4, KYNU, LRCH3, LSG1, MAGEH1, MCMBP, MEF2A, MGAT2, MMP7, NBPF12, NCAPH2, NEBL, NEFH, NEFL, NFIC, NIPBL, NNT, PGLYRP4, POLR2C, POMGNT1, PPP2R5C, RFC3, RO60, RSBN1, SCAMP1, SCARB2, SEC22A, SERPINB3, SET, SLC16A3, SLC46A3, TCEAL9, TCF3, TMC5, TMEM184C, TNPO1, TOP2A, WARS1, WDHD1, WDTC1, YARS2

Column: mmc2.xlsx-Sheet1-GSE6791_Normal_vs_Squamous
Caption: Multimedia component 2
Genes (194): ABHD18, ACOX3, ACP2, ACTL6A, ADGRE2, ADH5, AGR2, AGTPBP1, AKT3, ANKRD11, ANKRD12, AP2A2, APIP, APP, ARPC2, ASAH1, B3GNT2, BBS10, BCLAF1, C21orf58, C22orf23, C9orf85, CAAP1, CALD1, CALM1, CAND1, CBX7, CCAR1, CCDC112, CCDC93, CCNB1, CCND1, CD5L, CEP76, CFLAR, CHST5, CLDN22, CNBP, COG1, COL16A1, COPS2, CORO1C, CRCP, CREBBP, CSTF1, CTNND1, CUL4A, CYP20A1, DCK, DDRGK1, DDX55, DNAJC21, EBNA1BP2, ECHDC1, EFCAB11, EIF2S3, EIF5B, ENOSF1, ERG, ERLEC1, ETAA1, FDX1, GCSAM, GDE1, GINS3, GLRX3, GLTP, GPATCH1, HACD3, HADHB, HFE, HNRNPR, IGL, IL21R, INCENP, INTS8, ITFG2, KAT7, KCNMB4, KLF3, KLHL24, KLK13, KPNA1, LGR4, LLPH, LPL, LRCH3, LRP11, LYPLA2, MAGOHB, MED28, MED4, METAP1D, METTL9, MGAT2, MGST1, MKI67, MMP7, MMUT, MPP7, MRPL57, MTAP, MYL4, MYNN, NAMPT, NBPF12, NCAPH2, NCBP3, NEDD1, NEFH, NID1, NIPBL, NMRAL1, NNT, NSDHL, OBSL1, OGFOD1, PAM, PAPSS2, PCDHB15, PHKB, PHTF2, PIGN, PKNOX1, PLEKHA3, PNRC1, POFUT1, POLR2C, PROM2, PRPS1, PSMC6, PSME3IP1, PTGR3, PTGS1, PTN, RABGEF1, RBBP9, RFC3, RGS10, RHBDD2, RMDN1, RO60, RPL31, RPS6KB1, SAPCD2, SCARB2, SDF4, SEC22A, SERPINB1, SERPINB3, SF3B3, SLC15A2, SLC16A3, SLC25A36, SLC35B3, SLC46A3, SNX13, SORT1, SPTBN1, SRFBP1, SRP72, SSX2IP, STMN1, SYT17, TACC1, TAF3, TC2N, TCF3, TDRD3, TFCP2, TIFA, TIMM9, TM9SF3, TMBIM4, TMC5, TMEM50B, TMEM65, TMEM67, TNFSF10, TOP2A, TRMO, UGCG, USP53, VAMP3, VEZT, VTI1A, WARS1, WDR20, XPR1, XRN1, YARS2, ZNF326, ZNF675, ZNF764

Column: mmc2.xlsx-Sheet1-GSE63514_Normal_vs_Squamous; mmc3.xlsx-Sheet1-GSE63514_Normal_vs_Squamous
Caption: Multimedia component 2
Genes (43): ABHD17B, ADGRE2, APC, CCDC112, CCDC120, CERS6, CFLAR, CLU, COBL, CRB1, CYP3A7, ERG, ESCO2, FAM107B, FOXA2, GJA4, GLRX3, GOPC, HACD3, HADHA, IGL, INTS8, IVL, KLK13, LLPH, LMAN2, LMO7, LRRC41, METAP1D, NCAPH2, PAICS, PLA2G4F, PRLR, RO60, SGCB, STMN1, SVIP, TCF3, TIMM9, TOR4A, VSIG1, XYLT1, ZNF764

Column: mmc2.xlsx-Sheet1-GSE75132_No_Progression_vs_with_Progression
Caption: Multimedia component 2
Genes (51): ADGRE2, AK2, ARF6, ARK2N, C4A, CCAR1, CCDC120, CHD4, CHRAC1, CSK, CTBS, DCAF13, EIF5B, ENTPD6, ERLEC1, FOXP1, IGL, IQCK, IQGAP1, IVL, KLHL24, KLK13, LMO7, MAP3K20, MAPDA, MARK3, METTL9, NAMPT, NPAS2, OGT, RAB13, RABGEF1, RB1CC1, RERE, RNASET2, SCP2, SLC16A3, SLC25A35, STMN1, TACC1, TFPI, TMEM184C, TNPO1, TNS4, TPI1, UBE2D3, VASP, VPS4B, WIPI2, ZNF554, ZNF789

Column: mmc2.xlsx-Sheet1-GSE6008_Normal_vs_Mucinous
Caption: Multimedia component 2
Genes (161): AAMDC, ACTL6A, ADH5, ADSL, AGR2, APC, APP, ARF6, ARK2N, ATP1B1, ATP2C2, ATP6V1G1, AURKA, BBS10, BCAR3, BCLAF1, C1QB, C4A, CACYBP, CALD1, CBX7, CCNG2, CELF2, CENPB, CEP57, CHD4, CHST5, CLGN, CNBP, COL16A1, COPS2, CPSF6, CREBBP, CRYZ, CSE1L, CTDNEP1, CYP3A7, DARS1, DDOST, DEK, DMAC2L, ECPAS, EGR1, ELL, EMC3, ENOSF1, ENPP1, EPS15, ESR2, ETAA1, EXOSC8, FBXO38, FDPS, FDX1, FMR1, FOXA2, FRG1, G3BP2, GADD45A, GLRX3, GLUL, GOLGA8A, GSTM5, HADHA, HAND2, HERC2, HNRNPA1, HNRNPA3, HNRNPK, HNRNPR, HPRT1, HSPA9, HSPH1, IFT57, ING1, JUNB, KCNN1, LDAH, LGR4, LMO7, MAF, MAGEH1, MAP3K20, MAPK13, MCMBP, MED14, METTL9, MFF, MMP7, MOBP, MRPL13, MRPL57, MTMR2, NAP1L1, NDRG2, NEFH, NEFL, NPAS2, NUP54, OGT, ORC3, PA2G4, PABPC3, PAM, PCM1, PCMT1, PJA2, PLSCR1, PNRC1, POLR2C, POSTN, PPIG, PPP3CA, PSMA1, PSMC6, QKI, RAD23B, RGL1, RLF, RNF11, RPL6, SEC22A, SENP3, SFTPB, SHANK2, SKP1, SLC16A3, SLC25A17, SMAD6, SNX11, SOCS5, SPINT2, SPTBN1, SPTLC1, SRP72, STAM, TBCA, TCEAL9, TCF3, TFPI2, TIMM9, TNPO1, TPT1, TRA2A, TREM1, TRMO, TRMT11, TSPAN1, UBE2D3, UBXN6, UBXN8, UEVLD, UNC119B, VAMP3, VASP, VEGFA, WASHC2A, WSB1, XYLT1, ZNF214, ZNF839

Column: mmc2.xlsx-Sheet1-GSE6008_Normal_vs_Clear_Cell
Caption: Multimedia component 2
Genes (168): AAMDC, ACTL6A, ADH5, ADSL, AGR2, AMOT, AP2A2, APC, APIP, APP, ARF6, ARK2N, ATP1B1, ATP6V1G1, BBS10, BCLAF1, C1QB, CALD1, CBX7, CCNG2, CELF2, CEP57, CHD4, CHST5, CKS2, CLU, CMKLR2, CNBP, COL16A1, COPS2, CPSF6, CREBBP, CRYZ, CSE1L, DARS1, DCPH1, DDOST, DDRGK1, DEK, DNAJC10, DPP4, ECPAS, EGR1, EIF1B, ELL, EMC3, EPS15, ESR2, ETAA1, EXOSC8, FBXO38, FDPS, FDX1, FMR1, G3BP2, GADD45A, GLRX3, GLUL, GOLGA8A, GPR183, GRK2, GSTM4, GSTM5, HADHA, HAND2, HERC2, HNRNPA1, HNRNPA3, HNRNPK, HNRNPR, HPRT1, HSPA4L, HSPA9, HSPH1, IFT57, IGL, JUNB, KCNN1, LDAH, LGR4, LMAN2, MAF, MAGEH1, MCMBP, METTL9, MFF, MMP7, MOBP, MRPL13, MRPL57, MTMR2, MTUS1, MYL4, NAP1L1, NDRG2, NPAS2, NR3C1, NUP54, NXPE4, OAT, ORC3, PA2G4, PABPC3, PAM, PCM1, PCMT1, PHKB, PJA2, PLCG1, PLSCR1, PNRC1, POLR2C, PPFIA1, PPIG, PPP3CA, PSMA1, PSMC6, QKI, RABGEF1, RAD23B, RBM39, RGL1, RHOB, RLF, RNF11, RPL13, RPL6, SCARB2, SEC22A, SENP3, SERPINB1, SET, SF3A2, SFTPB, SKP1, SLC16A3, SLC25A17, SLC46A3, SMC1A, SNX11, SOCS5, SPTBN1, SPTLC1, SRP72, STAM, TBCA, TCEAL9, TIMM8A, TIMM9, TMEM53, TNPO1, TPT1, TRA2A, TREM1, TRMO, TRMT11, TSPAN1, UBE2D3, UBXN6, UBXN8, UEVLD, UNC119B, UTP25, VASP, VBP1, WSB1, XYLT1, ZNF839

Column: mmc2.xlsx-Sheet1-GSE6008_Normal_vs_Endometrioid
Caption: Multimedia component 2
Genes (140): AAMDC, ACTL6A, ACTR3, ADSL, AKT3, AMOTL2, APC, APP, ARF6, ARK2N, ATP1B1, ATP6V1G1, BBS10, BCLAF1, CALD1, CBX7, CCNG2, CELF2, CENPB, CEP57, CHD4, CLU, CNBP, COL16A1, COPS2, CRYZ, CSE1L, CTDNEP1, DARS1, DEK, DKC1, DMAC2L, ECPAS, EGR1, EMC3, ENPP1, EPS15, EXOSC8, FBXO38, FDX1, FMR1, FOXA2, FRG1, G3BP2, GADD45A, GJA4, GLRX3, GLUL, GOLGA8A, GSTM5, HERC2, HLF, HNRNPA1, HNRNPA3, HNRNPK, HNRNPR, HPRT1, HSPA9, HSPH1, IFT57, IGL, ING1, JUNB, KCNN1, KRIT1, LDAH, LGR4, LMAN2, MAF, MAGEH1, MAP7, MCMBP, METTL9, MFF, MMP7, MOBP, MRPL13, MTR, MTUS1, NAP1L1, NDRG2, NEFL, NPAS2, NUP54, ORC3, PA2G4, PABPC3, PAM, PCM1, PCMT1, PLSCR1, PNRC1, POLR2C, PPP3CA, PSMA1, PSMC6, QKI, RAD23B, RGL1, RLF, RNF11, RSU1, SCARB2, SEC22A, SF3A2, SHANK2, SKP1, SLC16A3, SLC25A17, SLC46A3, SMC1A, SNX11, SOCS5, SPTBN1, SPTLC1, SRP72, STAM, STMN1, TBCA, TCEAL9, TCF3, TGM2, TIMM9, TNPO1, TPT1, TRA2A, TREM1, TRMO, TRMT11, TSPAN1, UBE2D3, UBXN6, UBXN8, UEVLD, UNC119B, USP15, VASP, WSB1, XYLT1, ZNF839

Column: mmc2.xlsx-Sheet1-GSE6008_Normal_vs_Serous
Caption: Multimedia component 2
Genes (135): AAMDC, ACTL6A, ADH5, ADSL, APC, APP, ARF6, ARK2N, ATP1B1, ATP6V1G1, BBS10, BCLAF1, CACYBP, CALD1, CBX7, CCNG2, CELF2, CENPB, CEP57, CLGN, CLU, CNBP, COL16A1, COPS2, CRYZ, CSE1L, DARS1, DEK, DKC1, ECPAS, EGR1, ELL, ENOSF1, ENPP1, EPS15, EXOSC8, FBXO38, FDX1, FMR1, G3BP2, GADD45A, GJA4, GLRX3, GLUL, GOLGA8A, GSTM5, HADHA, HERC2, HLF, HNRNPA1, HNRNPA3, HNRNPK, HNRNPR, HPRT1, HSPA9, HSPH1, IFT57, IGL, ING1, JUNB, KCNN1, LDAH, LGR4, LMO7, MAF, MAPK13, MCMBP, METTL9, MFF, MLF1, MMP7, MOBP, MRPL13, MTMR2, MTR, MTUS1, NAP1L1, NDRG2, NEFH, NEFL, NPAS2, NR3C1, NUP54, ORC3, PA2G4, PABPC3, PAM, PCM1, PCMT1, PLSCR1, PNRC1, POLR2C, PPIG, PPP3CA, PSMA1, PSMC6, QKI, RAD21, RAD23B, RGL1, RLF, RNF11, SEC22A, SF3A2, SHANK2, SLC16A3, SLC25A17, SLC46A3, SMC1A, SNX11, SPTBN1, SPTLC1, SRP72, STAM, TBCA, TCEAL9, TCF3, TIMM9, TNPO1, TPT1, TREM1, TRMO, TRMT11, UBE2D3, UBXN6, UBXN8, UEVLD, UNC119B, USP15, VAMP3, VASP, WASHC2A, WSB1, XYLT1, ZNF839

Column: mmc2.xlsx-Sheet1-GSE9891_LMP_vs_Malignant
Caption: Multimedia component 2
Genes (13): C4A, CHRAC1, CYP3A7, IGL, IRX3, KLHL24, NEFH, PPIL6, RPL13, RSPH4A, SLC16A1, TOP2A, YARS2

Column: mmc4.xlsx-BFLs-Unnamed_1
Caption: Multimedia component 4
Genes (37): C11orf24, C22orf23, CAAP1, CAND1, CCDC93, CLU, CYP3A7, DCK, FOXP1, GNL1, GOPC, GRK2, INTS8, IVL, LMAN2, LMO7, LRRC41, MED4, METAP1D, MMP7, MTAP, NFIC, OGT, PLA2G4F, RFC3, RO60, SCAMP1, SLC16A3, SRP72, STMN1, TCF3, USP53, VPS4B, VSIG1, WARS1, XRN1, ZNF764

Column: mmc4.xlsx-BFLs-Unnamed_7
Caption: Multimedia component 4
Genes (83): AAMDC, ACTL6A, ADH5, ADSL, AMOT, ATP1B1, BBS10, BCLAF1, C4A, CELF2, CEP57, CHD4, CHRAC1, CNBP, COL16A1, COPS2, CSE1L, CYP3A7, ECPAS, EGR1, EPS15, EXOSC8, FBXO38, FDPS, FDX1, FMR1, G3BP2, GADD45A, GSTM5, HADHA, HAND2, HNRNPA1, HNRNPA3, HSPA9, HSPH1, IFT57, KLHL24, LDAH, MCMBP, METTL9, MFF, MOBP, MRPL13, MTMR2, NAP1L1, NDRG2, NUP54, PAM, PCM1, PLSCR1, POLR2C, POSTN, PPIG, PPIL6, PPP3CA, PSMA1, PSMC6, QKI, RAD23B, RLF, RNF11, RPL13, RSPH4A, SEC22A, SHANK2, SKP1, SLC16A1, SLC16A3, SLC25A17, SMAD6, SOCS5, SPTLC1, SRP72, STAM, TCEAL9, TNPO1, TOP2A, TPT1, TRMT11, UBXN6, UBXN8, UNC119B, ZNF839

Column: mmc3.xlsx-Sheet1-GSE9750_Normal_vs_Squamous
Caption: Multimedia component 3
Genes (40): AGR2, ANP32A, APC, ARPC2, AURKA, C11orf24, CDC6, CLU, CYP3A7, FBXO17, GNL1, GRK2, IGL, IVL, KYNU, LRCH3, MCMBP, MMP7, NCAPH2, NEBL, NEFH, NEFL, NFIC, POLR2C, RFC3, RSBN1, SCAMP1, SCARB2, SEC22A, SERPINB3, SET, SLC16A3, TCEAL9, TCF3, TMC5, TNPO1, TOP2A, WARS1, WDHD1, WDTC1

Column: mmc3.xlsx-Sheet1-GSE6791_Normal_vs_Squamous
Caption: Multimedia component 3
Genes (139): ACOX3, ACP2, ACTL6A, ADH5, AGR2, AGTPBP1, AKT3, ANKRD11, AP2A2, APIP, APP, ASAH1, B3GNT2, BBS10, BCLAF1, C22orf23, CAAP1, CALD1, CALM1, CAND1, CCAR1, CCDC93, CCND1, CD5L, CEP76, CFLAR, CLDN22, CNBP, COPS2, CREBBP, CSTF1, CUL4A, CYP20A1, DCK, DDRGK1, DDX55, DNAJC21, EBNA1BP2, EFCAB11, EIF5B, ERLEC1, ETAA1, FDX1, GDE1, GINS3, GLRX3, GLTP, GPATCH1, HACD3, HADHB, HFE, HNRNPR, IGL, IL21R, INTS8, ITFG2, KAT7, KLHL24, KLK13, KPNA1, LLPH, LPL, MAGOHB, MED28, MED4, METAP1D, METTL9, MGAT2, MGST1, MMP7, MMUT, MPP7, MTAP, NAMPT, NBPF12, NCBP3, NEDD1, NID1, NIPBL, NNT, OBSL1, PAM, PCDHB15, PHKB, PHTF2, PIGN, PKNOX1, PLEKHA3, PNRC1, POFUT1, POLR2C, PROM2, PRPS1, PSMC6, PSME3IP1, PTGR3, PTGS1, RABGEF1, RBBP9, RFC3, RGS10, RMDN1, RO60, RPL31, RPS6KB1, SAPCD2, SCARB2, SEC22A, SERPINB1, SF3B3, SLC15A2, SLC16A3, SLC25A36, SLC46A3, SNX13, SPTBN1, SRP72, STMN1, TACC1, TAF3, TCF3, TDRD3, TIFA, TM9SF3, TMEM50B, TMEM67, TNFSF10, TOP2A, TRMO, UGCG, USP53, VEZT, VTI1A, WARS1, XPR1, XRN1, YARS2, ZNF326, ZNF764

Column: mmc3.xlsx-Sheet1-GSE75132_No_Progression_vs_with_Progression
Caption: Multimedia component 3
Genes (26): ARK2N, C4A, CCDC120, CHRAC1, CTBS, FOXP1, IGL, IVL, KLHL24, KLK13, LMO7, MAP3K20, MARK3, OGT, RAB13, RABGEF1, RB1CC1, SCP2, STMN1, TNPO1, TPI1, UBE2D3, VPS4B, WIPI2, ZNF554, ZNF789

Column: mmc3.xlsx-Sheet1-GSE6008_Normal_vs_Mucinous
Caption: Multimedia component 3
Genes (55): AAMDC, ATP1B1, BBS10, C1QB, CHD4, CNBP, COL16A1, ECPAS, EMC3, EPS15, ETAA1, EXOSC8, G3BP2, GADD45A, GLRX3, GLUL, GSTM5, HADHA, HAND2, HNRNPA1, HNRNPA3, HNRNPR, HSPA9, LDAH, MAPK13, METTL9, MMP7, MRPL13, MTMR2, NAP1L1, NUP54, PABPC3, PAM, PCM1, PJA2, PLSCR1, PNRC1, POLR2C, POSTN, PSMA1, PSMC6, QKI, SEC22A, SHANK2, SKP1, SLC25A17, SMAD6, SNX11, SOCS5, SPTBN1, SPTLC1, STAM, TNPO1, TPT1, UBE2D3

Column: mmc3.xlsx-Sheet1-GSE6008_Normal_vs_Clear_Cell
Caption: Multimedia component 3
Genes (86): AAMDC, ACTL6A, ADH5, ADSL, AMOT, APIP, ATP1B1, ATP6V1G1, BBS10, BCLAF1, C1QB, CALD1, CCNG2, CELF2, CEP57, CHD4, CNBP, COL16A1, COPS2, CSE1L, DARS1, DCPH1, DEK, EGR1, ELL, ETAA1, EXOSC8, FDPS, FDX1, FMR1, G3BP2, GLRX3, GLUL, GOLGA8A, GSTM5, HADHA, HNRNPA1, HNRNPA3, HNRNPK, HNRNPR, HPRT1, HSPA9, HSPH1, IFT57, JUNB, MAF, MCMBP, METTL9, MFF, MOBP, MRPL13, MTMR2, NAP1L1, NDRG2, NUP54, OAT, ORC3, PAM, PLSCR1, PNRC1, PPIG, PPP3CA, PSMA1, PSMC6, QKI, RAD23B, RNF11, SEC22A, SFTPB, SKP1, SLC16A3, SLC25A17, SOCS5, SPTBN1, SPTLC1, SRP72, STAM, TBCA, TCEAL9, TRMO, TRMT11, UBXN6, UBXN8, UNC119B, VBP1, ZNF839

Column: mmc3.xlsx-Sheet1-GSE6008_Normal_vs_Endometrioid
Caption: Multimedia component 3
Genes (64): AAMDC, ACTL6A, ADSL, ATP1B1, ATP6V1G1, BCLAF1, CALD1, CCNG2, CELF2, CEP57, CHD4, CNBP, COL16A1, COPS2, CSE1L, DARS1, DEK, ECPAS, EGR1, EPS15, EXOSC8, FBXO38, FDX1, FMR1, G3BP2, GLUL, GOLGA8A, GSTM5, HERC2, HNRNPA1, HNRNPA3, HNRNPK, HNRNPR, HPRT1, HSPA9, HSPH1, IFT57, ING1, JUNB, MAF, MCMBP, MFF, MOBP, MRPL13, NAP1L1, NDRG2, ORC3, PLSCR1, PPP3CA, PSMA1, RAD23B, RLF, RNF11, SHANK2, SLC25A17, SPTBN1, SRP72, STAM, TCEAL9, TGM2, TPT1, TRMT11, UBXN8, USP15

Column: mmc3.xlsx-Sheet1-GSE6008_Normal_vs_Serous
Caption: Multimedia component 3
Genes (57): AAMDC, ACTL6A, ADSL, ATP1B1, ATP6V1G1, BCLAF1, CALD1, CCNG2, CELF2, CEP57, CNBP, COL16A1, COPS2, CSE1L, DARS1, EGR1, ELL, EXOSC8, FDX1, FMR1, G3BP2, GLUL, GSTM5, HNRNPA1, HNRNPK, HNRNPR, HPRT1, HSPA9, HSPH1, IFT57, ING1, JUNB, LDAH, MAF, MAPK13, METTL9, MFF, MRPL13, NAP1L1, NDRG2, ORC3, PCM1, PLSCR1, PPP3CA, PSMA1, RAD23B, RLF, RNF11, SHANK2, SPTBN1, SRP72, STAM, TCEAL9, TPT1, UBXN8, UNC119B, USP15

Column: mmc3.xlsx-Sheet1-GSE9891_LMP_vs_Malignant
Caption: Multimedia component 3
Genes (10): C4A, CHRAC1, CYP3A7, IGL, KLHL24, PPIL6, RPL13, RSPH4A, SLC16A1, TOP2A
